Paper: PMC12466242 (part 2 of 2)
Source: Rummagene, which extracts columns of genes from supplementary tables. Genes are given as human symbols even where the study used another organism, and not in the table's order.

Column: mmc6.xlsx-STEM_profiles_LSL-Unnamed_10
Genes (2477): AACS, AADAC, AAK1, AASDH, AATF, ABCA1, ABCA2, ABCA3, ABCA5, ABCB11, ABCB7, ABCB9, ABCC4, ABCG1, ABCG4, ABHD2, ABI3, ABLIM1, ABLIM3, ABR, ACAD8, ACADSB, ACAP2, ACAT2, ACE, ACER3, ACKR3, ACO2, ACOT11, ACP5, ACSL1, ACSL3, ACSS1, ACTA2, ACTB, ACTN2, ACTN4, ACVR1C, ACVRL1, ADA, ADA2, ADAM19, ADAM23, ADAM33, ADAM8, ADAM9, ADAMTS1, ADAMTS10, ADAMTS14, ADAMTS15, ADAMTS17, ADAMTS18, ADAMTS19, ADAMTS3, ADAMTS4, ADAMTS9, ADAMTSL1, ADARB2, ADCY1, ADCY7, ADCYAP1R1, ADGRD1, ADGRG1, ADGRL3, ADIPOQ, ADK, ADORA1, ADORA2A, ADORA2B, ADPGK, ADRA1B, ADTRP, AEBP1, AFAP1L1, AFAP1L2, AFF3, AFF4, AGAP1, AGAP3, AGBL1, AGL, AGO2, AGO3, AGO4, AGTRAP, AHCYL2, AHDC1, AHSA1, AK1, AKAP11, AKAP12, AKAP6, AKAP7, AKR1B10, AKR7L, ALDH18A1, ALDH1A3, ALDH1L2, ALDH9A1, ALDOB, ALDOC, ALOX5AP, ALPK3, ALPL, ALS2, ALX4, AMIGO1, AMOTL1, AMOTL2, AMPD3, ANAPC1, ANGEL1, ANGPT4, ANGPTL1, ANK3, ANKFY1, ANKHD1, ANKRD33B, ANKS1B, ANO1, ANO10, ANO5, ANO8, ANOS1, AP1B1, AP2M1, AP3B2, AP3M2, AP3S1, APAF1, APBA2, APBB1, APBB3, APCDD1, APCDD1L, APLNR, APOA1, APPL2, AQP3, AQP5, AR, ARAP3, AREL1, ARF5, ARFGEF2, ARFGEF3, ARHGAP10, ARHGAP24, ARHGAP35, ARHGAP45, ARHGDIB, ARHGEF10L, ARHGEF11, ARHGEF12, ARHGEF17, ARHGEF28, ARID3A, ARID5A, ARID5B, ARL3, ARNT2, ARPC1B, ARRDC3, ARSA, ARSK, ASAP3, ASB5, ASCL2, ASF1A, ASIC4, ASNS, ASPA, ASPN, ASS1, ASTN2, ASXL2, ASXL3, ATAD2, ATAD2B, ATF3, ATG9B, ATP11A, ATP11C, ATP13A1, ATP13A3, ATP1A1, ATP1B1, ATP1B3, ATP6AP1, ATP6AP2, ATP6V0B, ATP6V0C, ATP6V0D2, ATP6V1B2, ATP6V1C1, ATP6V1C2, ATP6V1D, ATP6V1E1, ATP6V1G1, ATP6V1G3, ATP6V1H, ATP7A, ATP8A1, ATP8A2, ATP8B2, ATPAF2, ATPSCKMT, ATRNL1, ATXN7, AXL, B3GNT7, B4GALNT3, B4GALT6, BACH1, BAIAP2, BAK1, BAMBI, BARD1, BASP1, BATF, BATF3, BBX, BCAR1, BCAT1, BCL2L1, BCL2L10, BCL2L15, BCL9, BCORL1, BCR, BDH2, BEND5, BEST3, BFSP1, BHLHA15, BHLHE22, BHLHE40, BLOC1S5, BLTP2, BLTP3A, BMP15, BMP2, BMP2K, BMP4, BMP7, BMPR2, BPGM, BPNT2, BRF1, BRINP1, BROX, BRPF1, BRWD3, BSG, BSN, BTAF1, BTBD19, BTBD7, BUB1, BUB1B, C10orf71, C12orf75, C15orf62, C1D, C1QTNF4, C1S, C1orf115, C1orf198, C1orf21, C1orf216, C2CD2, C2CD2L, C3, C6orf58, C7, C8G, CA10, CA12, CA13, CA4, CA8, CABIN1, CABLES1, CABLES2, CACNA1E, CACNA2D1, CACNA2D2, CAMK1, CAMK1D, CAMK4, CAMSAP2, CANT1, CAPN11, CAPN7, CARD10, CARF, CARMIL1, CASTOR2, CAV1, CAVIN1, CBX2, CBX7, CCDC134, CCDC167, CCDC47, CCL19, CCL4, CCM2L, CCN1, CCN4, CCNA2, CCND3, CCNE2, CCNF, CCNI2, CCR10, CCR7, CCR8, CCSER1, CCT2, CCT4, CCT8, CD109, CD151, CD247, CD248, CD276, CD36, CD3D, CD3E, CD40, CD40LG, CD63, CD7, CD74, CD82, CD83, CD8A, CD8B2, CDA, CDC42BPB, CDC42EP3, CDC42EP4, CDC50A, CDCP1, CDCP2, CDH11, CDK1, CDK18, CDK8, CDKL1, CDKN2A, CDS1, CDYL2, CEBPB, CEBPG, CECR2, CELSR2, CENPO, CENPP, CENPT, CEP192, CEP20, CEP57, CEP68, CEP85L, CERS6, CETN1, CETP, CFD, CHAC1, CHAF1B, CHCHD10, CHGA, CHIC2, CHL1, CHMP4C, CHPF, CHPF2, CHRD, CHRDL1, CHRDL2, CHRM3, CHRM4, CHRNA2, CHRNA4, CHRNA6, CHRNA7, CHST10, CHST11, CHST13, CHST3, CHST6, CHST7, CHST9, CHSY3, CHTF8, CIBAR1, CIDEA, CIDEC, CILP, CILP2, CIT, CITED2, CIZ1, CKAP5, CKB, CLASP1, CLCF1, CLCN6, CLCN7, CLDN18, CLDN19, CLEC16A, CLEC19A, CLIC5, CLMN, CLN6, CLN8, CLPTM1, CLSTN1, CLSTN2, CLTC, CLXN, CMAS, CMKLR1, CMPK1, CMTM4, CMTR1, CMTR2, CNKSR2, CNN2, CNNM1, CNOT1, CNOT12, CNST, CNTFR, CNTN1, CNTN3, CNTNAP5, COBL, COL14A1, COL17A1, COL1A1, COL1A2, COL22A1, COL28A1, COL5A1, COL5A2, COL6A1, COL6A2, COL8A1, COLEC10, COLEC11, COMMD3, COPG1, COPS7A, CORO1C, CORO2B, CORO6, CORO7, CPAMD8, CPD, CPE, CPEB1, CPEB2, CPEB4, CPED1, CPM, CPN1, CPPED1, CPS1, CPXM1, CPZ, CRACD, CRACR2B, CRAMP1, CREB1, CREB3L1, CREB3L2, CREBRF, CREG2, CRELD1, CRHR1, CRIP2, CRISPLD2, CRLF2, CRTAC1, CRTAM, CRTAP, CRTC1, CRY2, CRYBA1, CRYL1, CSF1, CSK, CSRP2, CST3, CST7, CSTA, CTDSPL, CTHRC1, CTNNA2, CTNNBIP1, CTNND1, CTSA, CTSB, CTSD, CTSK, CTTN, CTTNBP2NL, CUBN, CUEDC2, CUL5, CUX2, CWC25, CXCL8, CYBA, CYBB, CYFIP2, CYLD, CYP17A1, CYP1B1, CYP26B1, CYP4F11, CYP51A1, CYTH3, CYTL1, DAAM2, DAD1, DAG1, DAP, DBT, DBX2, DCAF1, DCP2, DCSTAMP, DCTN1, DCUN1D3, DDC, DDIT4, DDOST, DDR1, DDR2, DDTL, DDX25, DDX60, DEGS2, DENND1B, DENND2A, DENND2B, DENND3, DENND4A, DENND4C, DENND5A, DENND5B, DENND6B, DEPDC7, DES, DGAT2, DGCR8, DGKA, DGKD, DGKE, DGKG, DGKI, DGKQ, DGKZ, DGUOK, DHCR24, DHCR7, DHRS4, DHRS7, DHX29, DHX40, DICER1, DIP2A, DIP2B, DISP1, DISP3, DKK1, DLC1, DLGAP5, DLL1, DLST, DLX3, DLX6, DMAC2L, DMP1, DMXL1, DNAAF1, DNAAF2, DNAI1, DNAJA1, DNAJB5, DNAJC13, DNAJC28, DNAJC6, DNAJC9, DNASE1L3, DNM1, DNMBP, DNMT1, DNMT3A, DOCK3, DOK2, DOK4, DOP1A, DOT1L, DPF3, DPH1, DPP10, DPY30, DPYSL3, DPYSL4, DRAM2, DRD3, DROSHA, DTL, DTNA, DUS2, DUSP1, DUSP14, DUSP26, DUSP4, DUSP6, DUSP8, DVL3, DYNC1LI2, DYNC2H1, DYNC2I2, DYNLT1, DYNLT3, DYRK2, E2F7, EAF2, EARS2, EBF1, EBF4, ECE1, ECM2, ECPAS, ECRG4, EDA2R, EDAR, EDEM3, EDNRB, EEF2K, EEFSEC, EEPD1, EFHD2, EFNB1, EGFLAM, EGFR, EGR2, EHD3, EIF4EBP2, EIF4G1, EIF5A2, ELFN1, ELK4, ELL, ELMO1, ELMO3, ELOVL5, ELOVL6, EMC1, EMID1, EML6, EMP2, ENDOD1, ENG, ENGASE, ENO1, ENPEP, ENPP2, ENTPD1, ENTPD2, ENTPD7, EOMES, EPAS1, EPB41, EPB42, EPCAM, EPDR1, EPHA2, EPHA7, EPHB2, EPHX2, EPHX4, EPS15L1, EPS8L3, ERAP1, ERBB2, ERBIN, ERC1, ERCC6L, ERGIC1, ERI3, ERMP1, ERO1A, ESR2, ESYT1, ESYT2, ETNK1, ETNK2, EVA1B, EVA1C, EVI5L, EXOC6B, EXOSC2, EXOSC7, EXOSC8, EYA2, EZR, F10, F13A1, F2RL2, F8, FABP3, FABP4, FADS2, FADS6, FAIM2, FAM124A, FAM124B, FAM168B, FAM184A, FAM185A, FAM20A, FAM20C, FAM234A, FAM43A, FAM89A, FANCA, FANCI, FAP, FARP2, FAT1, FAT3, FAXC, FBF1, FBH1, FBLN1, FBLN7, FBP1, FBXL18, FBXL4, FBXO31, FBXO39, FBXW7, FCHSD1, FCHSD2, FDFT1, FDPS, FDXACB1, FDXR, FECH, FEN1, FERMT1, FGD4, FGD6, FGF1, FGF18, FGF9, FGFR3, FGFR4, FHIP1B, FHIP2A, FHL1, FHL3, FHOD1, FICD, FIG4, FKBP10, FKBP15, FKBP1B, FKBP3, FKBP5, FKBP7, FKBP9, FLII, FLNB, FLVCR2, FMNL3, FMO3, FMOD, FNDC1, FNDC5, FOCAD, FOXC1, FOXN2, FOXN3, FOXO6, FOXP4, FOXRED2, FREM1, FRMD4A, FRMD4B, FRMD6, FRRS1, FRS2, FRS3, FRZB, FSCN1, FSD1L, FSTL1, FTO, FUBP3, FXYD6, FYCO1, FZD2, FZD6, G0S2, G6PC3, GABRA3, GABRD, GADD45A, GADD45B, GALC, GALE, GALM, GALNT11, GALNT15, GALNT16, GALNT3, GALR3, GAPVD1, GAREM1, GAS2L1, GAS6, GAS7, GATA3, GATA6, GATAD2B, GBA2, GCG, GCGR, GCH1, GCLM, GCN1, GCNT1, GCNT4, GDA, GDF3, GDF6, GDF9, GDPD5, GEM, GEMIN5, GFOD1, GFRA4, GFUS, GGT5, GHDC, GHRH, GINS2, GIT1, GJB1, GJC3, GLB1, GLI1, GLI2, GLIS1, GLO1, GLT8D1, GLTP, GM2A, GMFB, GMIP, GMPS, GNA12, GNA13, GNAI1, GNAO1, GNB3, GNE, GNG12, GNLY, GNPDA2, GNS, GOLM1, GOT1, GOT2, GPAM, GPAT3, GPATCH2L, GPC3, GPC4, GPC6, GPD1, GPR107, GPR137B, GPR137C, GPR149, GPR155, GPR156, GPR161, GPR162, GPR183, GPR27, GPR37L1, GPR55, GPR68, GPRC5C, GPX3, GPX7, GPX8, GRB14, GREB1, GREB1L, GRHPR, GRIK3, GRIN2C, GRIN3A, GRK5, GRM4, GRM7, GRTP1, GSC, GSDMA, GSTK1, GTF2IRD1, GTF3C4, GTF3C6, GULP1, GUSB, GYS1, H3-5, H6PD, HACD1, HADHA, HAUS1, HAVCR1, HCLS1, HCN2, HDAC4, HDAC7, HDHD5, HDLBP, HDX, HEATR5A, HEATR5B, HECA, HECTD4, HEG1, HELZ2, HERC1, HES4, HES6, HEXA, HEXB, HGSNAT, HHIP, HIPK1, HLCS, HLX, HM13, HMG20B, HMGB2, HMGCR, HMGCS1, HMOX1, HNRNPAB, HNRNPH3, HOPX, HORMAD2, HOXB2, HOXB4, HOXB5, HOXB8, HOXC9, HOXD9, HPD, HPF1, HPS1, HS3ST5, HS6ST1, HSD11B1L, HSD17B7, HSDL2, HSP90AA1, HSPA2, HSPA5, HSPA8, HSPB8, HSPB9, HSPD1, HSPG2, HSPH1, HTR1B, HTR2B, HTRA1, HTT, HYAL1, HYAL2, HYDIN, IARS1, ID1, ID2, ID3, ID4, IER5L, IFFO1, IFT46, IGDCC4, IGF1R, IGF2BP2, IGF2BP3, IGF2R, IGFALS, IGFBP2, IGFBP7, IGSF11, IHH, IKZF2, IKZF4, IL11RA, IL13RA2, IL17RA, IL1R1, IL20RA, IL21R, IL2RB, IL31RA, IL33R, ILDR1, ILKAP, IMPA1, INCENP, ING2, ING5, INHBC, INKA2, INO80, INO80C, INO80D, INPP4B, INPP5A, INSC, INSIG1, INTS12, INTS2, IPMK, IPO5, IRF4, IRF8, IRX3, IRX5, ISOC2, ISYNA1, ITGA11, ITGA2, ITGA7, ITGA9, ITGB2, ITGB3, ITGB6, ITIH5, ITPK1, ITPKA, ITPKB, ITPR2, ITSN2, IVD, IYD, JADE1, JAK2, JDP2, JMY, JPH1, JUP, KALRN, KANK3, KANK4, KAT2A, KAT6A, KATNIP, KAZALD1, KCNA3, KCNAB1, KCNAB2, KCNB2, KCNC3, KCNE3, KCNH2, KCNIP2, KCNJ3, KCNJ4, KCNJ8, KCNK12, KCNK13, KCNK5, KCNMB1, KCNN3, KCNT2, KCTD3, KDELR2, KDELR3, KDF1, KDM3B, KDM5A, KDM7A, KDSR, KHDRBS3, KIAA1755, KIDINS220, KIF11, KIF14, KIF23, KIF25, KIF2C, KIF3C, KIF4B, KIF5C, KIF7, KIF9, KIFAP3, KIFC3, KIRREL1, KLF10, KLF2, KLF5, KLF7, KLF9, KLHL11, KLHL14, KLHL17, KLHL23, KLHL25, KLHL26, KLHL31, KLHL40, KLHL5, KLHL8, KPNB1, L2HGDH, LACTB, LAG3, LAMB2, LAMP2, LAMP5, LAPTM4B, LAPTM5, LARP1, LARP1B, LASP1, LAT2, LATS2, LBR, LBX2, LCP1, LDHA, LDLRAD4, LECT2, LEMD3, LFNG, LGALS3, LGALSL, LGMN, LHFPL5, LHFPL6, LHPP, LIMD2, LIMK1, LINGO1, LINGO3, LIPC, LIPG, LIPT2, LITAF, LMBR1, LMBRD2, LMCD1, LMF2, LMLN, LMNA, LMO1, LMTK1, LNPEP, LONRF3, LOXL1, LOXL3, LPAR1, LPAR3, LPCAT1, LPCAT3, LPIN2, LPL, LPP, LRATD1, LRCH2, LRFN5, LRIG2, LRP1, LRP12, LRP2, LRP3, LRP6, LRRC1, LRRC20, LRTM2, LSM11, LSM12, LSM6, LSS, LUM, LUZP2, LVRN, LY6E, LY75, LY86, LYPLA2, LYZ, LZTR1, LZTS1, LZTS2, LZTS3, MAB21L2, MAF1, MAL, MAL2, MAMDC2, MAML2, MAN1B1, MAN2A2, MAN2C1, MAP1B, MAP1S, MAP2, MAP2K6, MAP2K7, MAP3K1, MAP3K12, MAP3K21, MAP3K3, MAP3K9, MAP7D1, MAPK11, MAPK14, MAPK4, MAPK8, MAPK8IP1, MAPK9, MAPKAPK3, MARCHF6, MARCKSL1, MARCO, MARK1, MASP1, MAST3, MATK, MATN2, MATN3, MATN4, MBLAC2, MBOAT2, MBTD1, MBTPS2, MCCC2, MCHR2, MCM2, MCM6, MCMBP, MCOLN2, MCOLN3, MCRIP2, MDK, MDM2, MDM4, ME3, MEA1, MED1, MED13L, MED14, MED23, MED28, MEP1B, MEPE, MERTK, MEST, MET, METAP1D, METRNL, METTL24, MFGE8, MFN2, MFSD11, MFSD2A, MGA, MGAT4A, MGAT4C, MGAT5, MGAT5B, MGLL, MGP, MIA3, MIB1, MICAL1, MICAL2, MICAL3, MICALL1, MICALL2, MID1, MIDEAS, MIER2, MIF, MINPP1, MIOX, MIPOL1, MITF, MLLT3, MLNR, MLXIP, MMAB, MMD2, MME, MMP10, MMP11, MMP15, MMP28, MMP9, MN1, MOGS, MON2, MOXD1, MPP1, MPP2, MPP7, MPPED2, MPZL2, MRAP2, MRC1, MRC2, MROH1, MRPL19, MRPL47, MRPS25, MRPS31, MSC, MSH2, MSLN, MSMO1, MST1, MT-ATP8, MT-CYB, MT-ND1, MT-ND2, MT-ND4, MT-ND4L, MT-ND5, MT-ND6, MT4, MTCH1, MTF1, MTFR1, MTG2, MTHFD1, MTMR10, MTMR8, MTOR, MTSS1, MTSS2, MVD, MVK, MVP, MXRA8, MYBBP1A, MYBL1, MYBL2, MYCL, MYCN, MYD88, MYL1, MYL3, MYLK, MYO18A, MYO1A, MYO1B, MYO1C, MYO1D, MYO1E, MYO5A, MYO7A, NAB2, NAGA, NAGLU, NAPRT, NARF, NAT10, NAV1, NAV3, NAXE, NBEAL1, NCALD, NCAN, NCAPD3, NCAPG2, NCAPH, NCF2, NCKAP1, NCKAP1L, NCOA2, NCOA3, NCOR2, NDFIP1, NDRG1, NDRG4, NEBL, NEGR1, NEIL1, NEK2, NELL2, NET1, NEU3, NEURL1, NEUROD6, NF1, NFASC, NFAT5, NFATC1, NFATC2, NFIX, NFKB2, NFKBIE, NFX1, NFXL1, NFYB, NHLH1, NHLRC2, NHLRC3, NHS, NHSL3, NIBAN2, NICOL1, NIN, NINJ1, NIPA1, NKX3-2, NKX6-1, NLE1, NLRC5, NLRX1, NMNAT1, NMNAT3, NOG, NOL4, NOL4L, NOL7, NOP2, NOS3, NOX4, NPAS2, NPC1, NPC2, NPHP4, NPR2, NPR3, NPTN, NPTX2, NR1D1, NR1D2, NR2C2AP, NR2F1, NR2F6, NR3C1, NR4A1, NRARP, NRIP3, NRK, NRN1, NRP1, NRSN1, NSD3, NSDHL, NSMCE2, NT5DC1, NT5DC3, NTNG2, NTRK3, NTSR1, NUAK2, NUCKS1, NUP205, NUP210, NUP214, NUP42, NXPE3, NYAP2, OBSL1, ODC1, OGDH, OGFRL1, OIP5, OLFM1, OLFM2, OLFML2A, OLFML2B, OMD, OMG, OPHN1, OPTC, ORC6, OSBPL3, OSBPL5, OSBPL9, OSCP1, OSTM1, OTUD3, OTUD7A, OXCT1, OXSR1, OXTR, P2RX1, P2RY13, P2RY6, P3H1, P3H4, P4HA3, PABPC1, PABPC1L, PACSIN1, PAFAH1B2, PAG1, PAK3, PALD1, PALM, PALS2, PANK3, PANX3, PAPLN, PAPSS2, PARD6B, PARPBP, PARVG, PASK, PATJ, PATZ1, PAX3, PBXIP1, PCBD1, PCDH12, PCDHGC3, PCGF2, PCGF5, PCK2, PCNX1, PCNX2, PCOLCE, PCOLCE2, PCSK5, PCSK6, PCSK7, PCYOX1, PDAP1, PDCD11, PDE1C, PDE4B, PDGFC, PDIA6, PDK4, PDLIM1, PDPK1, PEA15, PEAK1, PELO, PEMT, PENK, PER3, PES1, PEX11B, PFKFB4, PFKL, PFKM, PFN2, PGAP1, PGAP3, PGF, PGK2, PGM2L1, PGM5, PGR, PHACTR3, PHC3, PHEX, PHF19, PHIP, PHLDA2, PHLDB1, PHLDB2, PHLPP2, PHOSPHO1, PHYHIP, PI4KA, PIANP, PIEZO2, PIGS, PIGT, PIK3C2B, PIK3C2G, PIK3CD, PIK3R6, PIKFYVE, PITRM1, PKD1, PKD2, PKIA, PKIG, PKNOX1, PKNOX2, PLA2R1, PLAC9, PLCD1, PLCG1, PLCG2, PLCH1, PLCXD2, PLEKHA2, PLEKHA6, PLEKHA8, PLEKHF1, PLEKHG5, PLEKHH2, PLEKHM1, PLEKHM2, PLIN1, PLIN4, PLK2, PLPP2, PLPPR3, PLPPR4, PLS3, PLTP, PLXDC1, PLXDC2, PLXNB2, PM20D1, PMM1, PNPLA2, PNPLA3, POLA1, POLQ, POLR3A, POLR3B, POMGNT1, POMGNT2, POPDC1, POR, POU2AF1, POU6F1, PPA1, PPARD, PPARGC1A, PPDPF, PPFIBP1, PPIC, PPIH, PPIL3, PPIL4, PPIP5K1, PPL, PPM1F, PPP1R16B, PPP1R17, PPP1R3B, PPP1R9A, PPP1R9B, PPP2R2B, PPRC1, PPT1, PRAG1, PRCP, PRDM1, PRDM10, PRDM11, PRDX1, PREX1, PRICKLE2, PRIM2, PRKCB, PRKCE, PRKCSH, PRKDC, PRNP, PRPF38A, PRPF8, PRPH, PRR7, PRRC1, PRRC2B, PRRX1, PSD2, PSEN1, PSMA7, PSMB1, PSME4, PSTPIP2, PTAFR, PTCH2, PTDSS2, PTGDS, PTGES, PTGR1, PTK7, PTN, PTPN13, PTPN14, PTPN21, PTPN22, PTPN6, PTPRB, PTPRD, PTPRE, PTPRF, PTPRK, PTPRS, PTPRU, PTX3, PVALB, PXYLP1, PYGB, PYGO1, PYROXD2, QSER1, QSOX1, R3HCC1, R3HCC1L, RAB11FIP3, RAB11FIP4, RAB17, RAB18, RAB26, RAB2A, RAB33B, RAB3C, RAB40B, RAB43, RAB5A, RAB7B, RABGAP1L, RAC1, RAC3, RAD18, RAD51, RAD54L2, RALGAPB, RALGPS2, RAMP1, RAMP2, RAP2A, RAPGEF3, RAPGEF4, RARA, RARG, RARRES1, RARRES2, RASA4B, RASD1, RASGEF1C, RASGRP3, RASIP1, RASL10B, RAVER2, RAX, RBBP7, RBFOX2, RBIS, RBKS, RBL2, RBM33, RBM38, RBMXL1, RBPJ, RBPMS, RC3H1, RC3H2, RCAN3, RCC1, RCOR1, RCSD1, RDH10, RDM1, REEP1, RELN, REPS1, RERG, RERGL, RET, REXO1, RFC3, RFWD3, RFX3, RFX7, RGMB, RGS11, RGS16, RGS2, RGS3, RGS4, RGS5, RHBG, RHOBTB2, RHOC, RHOG, RHOU, RHPN1, RIC1, RICTOR, RIF1, RILP, RILPL2, RIMKLB, RIPOR1, RMDN3, RMP24, RNASE6, RNASET2, RNF122, RNF123, RNF13, RNF144B, RNF213, RNF41, RNPEP, RO60, ROBO2, ROR1, RPA3, RPAP1, RPL3L, RPL9, RPP40, RPRD1B, RPS6KA1, RPS6KA3, RPS6KA6, RPUSD1, RRAD, RRM2, RRP12, RSBN1L, RSPO1, RSPO3, RSRC1, RTN1, RTN4IP1, RTTN, RUNDC3B, RUNX1T1, RUNX2, RUSC2, RUVBL1, RWDD2A, RXRA, RXRG, S100A12, S1PR2, S1PR3, SACK1H, SAMD11, SAMD8, SAP30, SATB2, SBF1, SBF2, SBK1, SBSPON, SC5D, SCAMP1, SCAP, SCARB1, SCARF2, SCD, SCGN, SCMH1, SCN8A, SCN9A, SCNN1D, SCRN1, SDAD1, SDC3, SDC4, SDHD, SDK2, SDR42E2, SDSL, SEC11C, SEC16A, SEC22B, SEC23A, SEC24D, SECISBP2L, SELENOM, SEMA3B, SEMA3F, SEMA4B, SEMA4C, SEMA4G, SEMA5A, SEMA5B, SEMA6C, SEMA6D, SEMA7A, SEPTIN11, SEPTIN8, SERINC2, SERP1, SERPINB11, SERPINF2, SERPINI1, SERTM1, SESN3, SETBP1, SETD6, SF3B1, SFMBT1, SFPQ, SFRP2, SFXN3, SGCG, SGMS2, SGSH, SH2D4A, SH3BGRL2, SH3BP5, SH3GL1, SH3GL2, SH3PXD2B, SH3RF3, SH3TC1, SHANK2, SHARPIN, SHC1, SHCBP1, SHH, SHISA2, SHISA4, SHMT1, SHOX2, SHROOM4, SHTN1, SIAH3, SIDT1, SIGMAR1, SIK2, SIPA1L1, SIRPA, SIX1, SIX4, SKA3, SKAP1, SKI, SKIC3, SKIL, SKP1, SLAMF1, SLBP, SLC10A4, SLC12A2, SLC12A5, SLC13A5, SLC15A2, SLC15A4, SLC16A4, SLC16A6, SLC17A5, SLC17A9, SLC18A1, SLC18B1, SLC19A1, SLC1A6, SLC20A1, SLC22A15, SLC22A4, SLC23A2, SLC25A17, SLC25A22, SLC25A30, SLC25A43, SLC25A5, SLC26A2, SLC26A7, SLC27A4, SLC29A1, SLC29A3, SLC2A10, SLC2A12, SLC2A9, SLC30A10, SLC30A7, SLC30A9, SLC32A1, SLC35B4, SLC35C1, SLC35D1, SLC35E4, SLC35F2, SLC35G1, SLC37A2, SLC37A3, SLC38A1, SLC38A3, SLC38A6, SLC38A7, SLC39A13, SLC39A14, SLC39A6, SLC41A2, SLC41A3, SLC45A4, SLC46A1, SLC46A2, SLC4A11, SLC4A2, SLC4A3, SLC4A8, SLC60A1, SLC60A2, SLC6A13, SLC6A4, SLC6A6, SLC7A5, SLC8A3, SLC9A1, SLC9A2, SLC9A7, SLCO2A1, SLCO2B1, SLF2, SLIT1, SLITRK2, SLITRK3, SLK, SLX4, SMAD1, SMAD6, SMAP2, SMG1, SMIM29, SMIM3, SMO, SMOC1, SMOX, SMPD1, SMPD2, SMPD3, SMTN, SNAI1, SNED1, SNTA1, SNTB1, SNX10, SNX13, SNX21, SNX33, SNX4, SNX5, SNX9, SOCS2, SORCS1, SOST, SOX13, SOX18, SOX8, SOX9, SP7, SPAM1, SPARC, SPATA4, SPATS2, SPECC1L, SPG11, SPIC, SPIRE1, SPNS3, SPOCK1, SPOCK2, SPON2, SPOPL, SPP1, SPPL2C, SPRED2, SPRY4, SPTAN1, SPTLC2, SPTLC3, SPTSSA, SPTY2D1, SQLE, SQSTM1, SRC, SRD5A2, SREBF1, SREBF2, SRF, SRGAP1, SRL, SRPRA, SRPX2, SSBP2, SSTR2, SSTR3, ST18, ST3GAL2, ST3GAL3, ST3GAL6, ST6GAL2, ST6GALNAC1, ST6GALNAC3, ST6GALNAC4, ST8SIA1, STAB2, STAC, STAG2, STAP1, STARD13, STARD3, STARD3NL, STARD4, STC1, STC2, STIM1, STK17A, STK31, STK32C, STOX2, STRA8, STX1A, STX7, STYK1, SUGP2, SUPT7L, SUSD1, SUSD3, SUSD4, SUSD6, SVEP1, SYNC, SYNDIG1, SYNGR2, SYNJ2, SYP, SYT11, SYT14, SYT17, SYT6, SYT8, SYTL4, TAB3, TAF4B, TAFA2, TAFA3, TAFA5, TAGLN, TAGLN3, TAMALIN, TARS1, TBC1D13, TBC1D8B, TBC1D9B, TBL1XR1, TBL2, TBPL1, TBX1, TBX2, TBX21, TBX3, TBX4, TBXAS1, TBXT, TCAIM, TCEA3, TCF7L1, TCF7L2, TCIM, TCIRG1, TCN2, TCP11L1, TCTN1, TCTN2, TEAD1, TEAD3, TEAD4, TEC, TECPR2, TECTA, TENM2, TENM4, TENT5C, TESC, TESK1, TESK2, TET2, TEX264, TFCP2L1, TFG, TFPI, TFRC, TGFB1I1, TGFB3, TGFBI, TGFBRAP1, TGM4, TGS1, THNSL1, THNSL2, THRSP, THSD4, THY1, THYN1, TIAM1, TIAM2, TICRR, TIE1, TIGD5, TIMD4, TIMP2, TINAGL1, TIPE1, TKT, TLCD1, TLE5, TLL2, TM2D1, TM4SF19, TM6SF1, TM9SF4, TMC6, TMCC2, TMCC3, TMCO4, TMED3, TMEM100, TMEM106C, TMEM108, TMEM117, TMEM119, TMEM120A, TMEM131L, TMEM132A, TMEM132E, TMEM144, TMEM150C, TMEM161A, TMEM168, TMEM169, TMEM175, TMEM200B, TMEM229B, TMEM263, TMEM268, TMEM35B, TMEM38A, TMEM39A, TMEM41B, TMEM45A, TMEM47, TMEM51, TMEM63B, TMEM63C, TMEM71, TMEM72, TMEM79, TMEM86A, TMEM94, TMSB15B, TMTC1, TNFAIP6, TNFRSF11A, TNFRSF11B, TNFRSF13B, TNFRSF1A, TNFRSF21, TNFRSF25, TNFRSF9, TNFSF10, TNIP1, TNKS, TNKS2, TNMD, TNPO1, TNR, TNRC6A, TNS1, TNS2, TNS4, TOM1, TOM1L1, TOM1L2, TOP2A, TOPBP1, TOR1AIP2, TOR3A, TOX2, TP53I11, TPBG, TPD52, TPD52L1, TPGS2, TPH1, TPI1, TPST1, TPT1, TPX2, TRAF3, TRAF4, TRAF7, TRAK1, TRAPPC9, TRARG1, TRHDE, TRIL, TRIM14, TRIM2, TRIM25, TRIM3, TRIM35, TRIM36, TRIM41, TRIM54, TRIM62, TRIM9, TRIP12, TRMT10A, TRMT11, TRMT5, TRPM2, TRPS1, TRPV4, TRRAP, TSC22D1, TSHR, TSPAN13, TSPAN15, TSPAN32, TSPAN6, TSPOAP1, TSTD2, TTC7B, TTC9, TTR, TTYH3, TUBA3E, TUFT1, TUSC3, TWF1, TWSG1, TXNDC5, UBAC1, UBAP1, UBAP2L, UBASH3A, UBE2T, UBE3B, UBE4B, UBN2, UBQLN4, UBR2, UBR5, UBTF, UBXN7, UFM1, UGGT1, UGGT2, UHRF1, UNC13B, UNC13D, UNC5B, UNC5C, UNC93B1, UPK1B, UQCRB, UQCRC2, URB2, USF3, USP18, USP19, USP24, USP31, USP38, USP49, USP53, UTP20, UTS2R, VAC14, VANGL2, VAPA, VASH2, VASN, VCAN, VCPIP1, VDR, VEGFA, VGLL3, VILL, VIRMA, VIT, VKORC1L1, VLDLR, VMA21, VMP1, VPREB3, VPS13D, VPS18, VPS35L, VPS39, VPS41, VRK2, VSIG1, VSTM4, VTN, VWC2, WAPL, WARS2, WASF2, WASL, WBP4, WDFY3, WDPCP, WDR26, WDR91, WFS1, WHRN, WIF1, WLS, WNT5B, WSCD1, WSCD2, WWC2, WWTR1, XCL1, XCR1, XDH, XPO4, XRN1, XXYLT1, XYLT1, XYLT2, YAF2, YPEL1, YPEL5, ZAP70, ZBTB37, ZBTB41, ZBTB44, ZBTB46, ZBTB7C, ZC3H12B, ZC3H12C, ZC3H12D, ZC3H7B, ZC3HC1, ZDHHC15, ZDHHC21, ZDHHC23, ZDHHC9, ZFHX4, ZFP92, ZMYND12, ZNF106, ZNF282, ZNF319, ZNF366, ZNF385B, ZNF423, ZNF488, ZNF609, ZNF618, ZNF628, ZNF703, ZNF710, ZNF827, ZNFX1, ZP1, ZSWIM5, ZSWIM8, ZZEF1
